Paper: PMC11459519
Gene lists read by software from the paper's tables and supplementary files (Rummagene). Names were converted to human gene symbols, whatever the organism studied; row order is not kept.

Column: sj-docx-1-tej-10.1177_20417314241280961.docx-0-Gene
Genes (26): COL4A4, IBSP, COL6A2, COL3A1, COL5A3, COL13A1, COL5A1, COL9A2, COL2A1, COL9A1, COL4A5, COL8A2, COL4A2, COL5A2, COL4A6, COL11A2, COL1A2, COL4A1, COL6A6, GAPDH, COL1A1, TNFRSF11B, COL9A3, COL6A5, COL4A3, COL6A3
